Paper: PMC11554838
Gene lists read by software from the paper's tables and supplementary files (Rummagene). Names were converted to human gene symbols, whatever the organism studied; row order is not kept.

Column: 41416_2024_2875_MOESM6_ESM.xlsx-Sheet1-Supplementary_Table_S4_Genomic_variants_in_MAS98_12
Genes (25): AMPD3 PRKAR1B PTPRK IFT172 FUBP3 ADGRL3 LPIN1 KDM4C SLC25A36 PITPNC1 TNXB KRT84 FNDC3A TP53 FGFR3 SRGAP3 MAT2A MAPK10 PLCB1 HOXB2 MAST1 ADGRB3 CHST7 KDELR2 ATL1

Column: 41416_2024_2875_MOESM7_ESM.xlsx-Sheet1-Supplementary_Table_S5_Genomic_variants_specific_to_MAS98_12PR
Genes (13): RNF213 PLCL2 UBR4 NCOR1 PIEZO1 SLC44A2 ATRX USP24 NKAPD1 GDF7 SMARCA5 ME1 CD276
